Paper: PMC4982827
Source: Rummagene, which extracts columns of genes from supplementary tables. Genes are given as human symbols even where the study used another organism, and not in the table's order.

Column: v1.xml-Table_1-Symbol
Genes (13): IRAK2, TICAM1, YWHAZ, TRAF6, IFNG, IRAK1, RELA, NFKB2, CD14, IL1A, MYD88, IL10, TLR4
